Paper: PMC8244196 (part 3 of 4)
Source: Rummagene, which extracts columns of genes from supplementary tables. Genes are given as human symbols even where the study used another organism, and not in the table's order.

Column: 12906_2021_3340_MOESM6_ESM.xlsx-Centrality_Analysis-Unnamed_29
Genes (1947): ADGRE2 MTMR12 PARP2 PRIM2 CHIC2 RPRD2 DCUN1D4 SLC30A3 TRAF3IP2 RAB40C PTPRE PSMD12 RNF13 NOL7 SUOX UPK1A KCNIP3 TSHZ3 DUS1L RBM25 CLASP2 EPDR1 ARSA FER HOXB6 VGLL4 CTSK AGGF1 CCNO SMNDC1 E2F2 ASXL2 USP6NL RABEP1 ASB6 ERCC2 SRBD1 KIFC1 ENO3 TMEM60 GORASP1 CCNF CCDC124 VAMP1 AKAP13 TULP4 TP53I3 CTDSPL ELF2 PSMD14 PDCD4 LMO4 EVL LSR IWS1 APLP2 FKBP8 LRRFIP2 CYTH1 DCUN1D5 TRIM33 PSMG2 CNOT6 ZNF138 ZNF800 DNAJB12 RBM47 CCDC91 POLA1 RPP38 MAPK6 DNAJC19 HNRNPA1 KLHL28 MTMR14 SNAPC3 WIPI1 KRT19 CDK5RAP1 WDR25 RFC3 EVI5 ZFPM1 TSC2 ZDHHC17 ABCA1 TAF5 MYCBP2 RBM3 MOCS2 LDLR MED27 RIF1 VPS39 NSMCE4A NUP160 TTLL4 ZNF451 ZXDB PIP4K2A PPHLN1 SMAD3 ASGR1 KATNIP POLD3 TANC2 TAF4 IPO13 CAND1 FAM162A LZTS2 TP53BP2 SLC16A14 XRN1 NCK1 TAF5L NR2F2 TINF2 PIM1 CRADD KIF20A ATXN1L ZNF232 DIP2C STXBP5 SLMAP CDC42SE2 FBXO30 SLC25A25 ESR1 SLC39A4 RXRA BFAR ADAM17 SAR1A SLC43A2 NKIRAS1 CDCA2 NUDT6 REEP1 SCML1 RFXAP CNKSR3 THADA CDK2AP2 DICER1 RGS2 STK4 LARP7 PLXNA3 GLCE DHDH CXXC5 GOLGA1 CDC42SE1 NAPEPLD TAP2 MNAT1 TGM2 PTK2 PCYOX1L SELENON SULT1A1 NTAQ1 CAP2 IPO11 ZNF573 PTPN12 CTDP1 ALDH4A1 COL6A2 CPA4 SSBP2 CAMSAP1 BLOC1S2 COBLL1 TRERF1 EEF2K MMP9 TBC1D7 ZNF205 MPDZ PMM2 FBXO28 DCBLD2 SLC35B3 ZNF217 MID2 ZBTB48 SNX21 CDC42EP4 GINS4 TOM1L2 UBFD1 KLF13 FCAR ID3 DNAJA4 NUBPL DNAJC11 TRAK1 KTI12 CPSF6 RELCH ADAMTSL4 HBA1 CCNJL TRIM7 KIF18A ZNF277 NDC80 CNOT4 CDRT4 IL11 TUT7 SIPA1L2 GARRE1 FZD8 CHST15 RASSF6 HEY2 GOLPH3 ZCCHC14 SLC4A5 RAB7B DFFB LRIG1 ZFP36L2 SLC25A13 NUBP1 NUAK2 PPP3CA MRPS9 SRD5A1 ZSCAN16 KLHL27 ZNF146 VAV3 HIVEP1 SLC9A6 TSC22D2 NUP205 DIP2B NPTX1 CDC20 CTNNBL1 ENAH TMEM131 DAPK3 KIF2A MED13 LGMN CLASP1 KIF21A SMAD4 PMPCB CYCS ZNF468 LUZP1 AKR1C2 CALM2 DPM1 PHF14 COMMD7 RANBP2 SMTN FGFR3 RPS6KA5 ATF3 OASL CARD10 DGKQ FJX1 FERMT2 TTC27 FBXO45 SPEN KIF3C SOX13 HYCC2 SNAP25 ATP23 EHBP1 SAFB CSPP1 SLC39A10 OSBPL10 GAS1 TMX3 ELOVL4 WWP1 RUNDC3B ANKS1A MIER1 PLCD3 TOP2A GDPD1 MTBP SYAP1 FCGR3A MND1 GOLPH3L CUL5 HJURP NASP TXNDC5 VIPR1 PAFAH1B1 INTS11 ZNF594 ANKMY2 HEXIM1 FAS SORBS3 TPM2 EPOR TTF2 FNDC3B AKIRIN2 STAG1 ANKRD10 TRIM39 MAP2K4 ZDHHC14 GBP2 USP8 SESN1 DAAM1 RASL11B CEP152 REV3L BLM AKR1C3 TTLL12 PCGF6 LARGE1 HSF4 CENPE TNRC6A DHX16 COIL TCERG1 JOSD2 TMEM86B ZNF462 SDCBP UBE2E2 TPP1 FZD2 TARDBP MYO5C PANK1 PSMC6 TASP1 GPBP1 PCK2 ADSS2 CLN8 AMOTL2 DCLRE1B EP300 ZNF557 B4GALT4 SPHK1 CLK1 SH3RF1 RGS12 ZMYM5 RASSF1 TPR TAGLN FAM156A TOR1B PACSIN1 OMA1 HERC5 CLDN3 ZSCAN5A CYP1A1 PPP1R12B ITPRIP CHPF CD24 PHLDB1 CAV1 ZBTB8A SENP2 SCHIP1 ZNF331 ROCK1 SNX24 TRAF2 APOC1 LPIN1 CHD6 DCLK1 CRYGS POLA2 EML4 MTM1 PCOLCE2 GNB4 CARMIL1 FIGNL1 WIPI2 EBAG9 KBTBD2 ZBTB33 MVD TEX10 TBC1D14 GALNT3 DOCK1 RPUSD2 RETSAT CDK7 SIGMAR1 PIK3R1 CD68 TOX2 BRIX1 FOS RNF170 KDM5B PUF60 CSTF2T NUP35 ALG1 GAA KYAT3 ZNF207 CA12 SERTAD4 LIME1 KISS1 RABGAP1 EIF2A CES2 FAHD1 STARD3NL MYO9A LMNB1 REEP4 PRKCZ NUAK1 RPS6KB1 SPATA7 MTSS1 DDX49 ZNF529 ELAVL1 KLHDC3 OSGIN1 ATP2A2 ZBTB43 PSME4 SLC35F2 GADD45B TLK1 CHD9 BCL3 TMEM17 TRIM25 IQSEC1 SOX3 SLC3A2 ZNF69 ZNF165 ATP2B4 EEIG1 FOXM1 FBXO32 ANKRA2 PSMD3 PARD3 FAM117B SEC24A RPL36A ATG4C RASD1 EMG1 PEDS1 ESR2 CCBE1 GSTT1 ZNF24 COG5 RIMKLB SASH1 TMTC1 INTS3 FNDC5 GAS6 MYB ZFHX3 OSBPL11 UFSP2 METAP1 SLC35E1 CHTF18 DCAF7 ATP8B2 CILK1 CDK5RAP2 ERRFI1 AMH GSTP1 UTP11 IER2 PMAIP1 ANAPC10 IL7R PTGR2 TRAK2 AP1S2 ELP2 PRMT6 TMEM168 SIAH1 TNNT1 ATP1B1 AVPI1 RSF1 PBX1 SLC2A1 IKZF5 ETS2 ZNF260 FAF1 RASA1 SH3D19 ITPR1 HLA-F SLC25A12 KIAA0232 SLC27A2 NOC3L TANK LAMC1 SEC23IP MBTD1 MCAT TUBA4A FANCL STX11 MED30 TMEM63B NBEA MTHFSD EXOSC6 ABAT CHSY1 PLCL2 ADAP2 NUP85 DERA NGDN SAMD4B DLX3 VAMP5 PPFIBP1 RBMS1 MLLT11 STRN3 UQCRB ZNF362 LMNA MRTFB SEC24D HPDL PARD6B SEMA6A BAZ1A SMC2 BLTP3B ACP6 ABCF2 TBC1D22A PNPT1 PTPN4 ZNF16 QSOX2 RBAK WRN GET3 ACAP2 PAN3 SEMA4B SEC22A OSCP1 STRBP VMA22 ENC1 SSH2 PPRC1 CENPP PSD4 ECM1 SMAD6 HPS6 USP12 GATA3 NCOA7 GPX3 GATD1 KIF11 ACTA1 JAG1 HMGB1 MTIF2 HELZ RCC2 POLR3B VASN MED4 NXN SPOPL FBXW11 DLK2 KIF16B CHUK DENND5B NCOR1 SCAMP1 LMBR1 NT5DC2 SLBP DNAJC14 BTG1 DNAJA2 PCMT1 AGTPBP1 ZNF254 SPRED1 RBBP6 SCAPER ALDH1A3 AMACR AP1G1 CEBPB FBLN1 HMGA1 ZBTB42 GAS2L3 TLE1 SNX7 CSF2RA TBCE NEIL3 TNFRSF1A SNAPC1 HLA-B ZNF577 EPC1 ARNT2 FKTN OSBPL5 HS3ST3A1 ZNF669 MBNL2 IL17RD MAGT1 RSBN1 GPRC5A NDUFA7 PGBD5 HMGXB4 TTC8 TBC1D2 NIPBL RELL1 OTUB1 SPC25 RBM12 SGF29 MRPS30 NEK1 SPRED2 RAB10 SNAPC5 MAD1L1 SP6 SBNO1 EXOC6 FAM193A TBC1D9 SLTM CXCL16 RNGTT DUSP19 FRMD6 TROAP PYGM UBR2 UBE2G1 SSBP3 FADD SOD2 ARL8B MTMR3 IFNGR2 RCL1 CDC42BPA SLC38A9 KLHL21 GSPT1 DOCK11 ANKIB1 PPP2R2A ANKHD1 EGR1 RSBN1L FKBP14 NES ANKRD17 TSC22D3 RRAD ZFP91 SPHK2 PHIP GNB1L CCDC12 ZFP1 BCAR3 SH3BP4 FBP1 SLC41A2 STK39 ELP4 CAMTA1 HSF2BP ASB8 SPIRE1 TRIB2 PRKAB1 ZNF408 NAV2 GADD45A AHCTF1 CAB39 BLZF1 SHISA2 RCAN1 MAN2A2 ISCA1 HNRNPU TIMM10 LONRF1 AURKA NME2 TBC1D15 FGF9 NEDD4 TRIM13 THAP7 ARID2 BCL7C PARP6 HYOU1 BBS10 TPX2 ASPM ZRANB1 NUP88 CHRNA5 ASXL1 TENT4B MAN2C1 KIT PHLDA1 EPS8 PRORP CBLB SKA1 USP32 FCHSD2 CD99 STEAP3 POLR2J2 RTL6 SPTLC1 ASB7 INVS GTF2I ZNF385A E2F1 TAF1B LDHB SFMBT1 MYO1B GPS2 ZMYM4 H2BC9 CDC14B CHMP6 SLC12A2 GRB10 NECAP1 FECH UBE2O AFAP1L2 NHERF1 CKAP5 CLIC3 MCRS1 EFNA4 TANC1 SULT1A4 RARS1 TNFAIP8 SH3BP5L PPAN PLP2 REPS2 AFF1 TNFRSF21 CHD7 DAPP1 ZNHIT6 SIAH2 ZNF343 METTL13 ARMC8 GEMIN5 RAB3GAP1 CCDC102A ENO2 DBP TDRD3 LTV1 ARL6IP4 FANCC SAP18 MFHAS1 SNX4 ACSL3 PPIB RTF1 TJP1 RAD54B SNX2 WDR90 CEP192 HM13 ASTN2 MIGA1 PPM1E CTDSP1 PVR RTN4IP1 MRPS22 RAB30 COL6A1 BTF3L4 TMTC4 KIF20B LSM8 PIGN ATP13A1 MAFG EIF4E2 ZCCHC8 PERP PRRC1 RFWD3 MLXIPL CHD1 FNBP1L DCAF6 DMKN REM2 GTF2E2 RHOBTB3 IFFO1 DPP9 ASAP2 PPP3R1 UBE2G2 ITM2C RABGGTB ENTPD7 USP10 STK10 MFSD11 KLF2 UBR3 TGFBR2 ACAD8 MXD1 MCM8 NF2 SULF1 SMC3 INO80D BEGAIN PIK3R4 BCL2L13 VAC14 TRIM32 POU2F1 CRBN ZBTB3 YARS2 RASD2 MYBBP1A SVIL SLC39A11 NOC4L SLC4A7 PAWR CALB2 ARHGEF3 LEMD3 ZHX2 KYNU SNRNP200 RBM23 ZC3H14 CYTH2 SACK1B CTDSP2 KANK1 AP3M2 MYH3 CLEC16A KHDC4 LRRN2 E2F3 PKIB ARID4A PHF20L1 RBM5 GRK5 DAGLA TIAM1 ZNF600 ASB1 CCDC138 RNF213 MTO1 ZNF787 NUP37 SDC4 SOX18 FHL2 SAP30 EZR IRS1 NFE2L2 TACSTD2 NAAA ANKRD50 SLC48A1 LYN TOMM70 PITPNB WDR73 SGO2 BGN TICAM2 ZNF467 CCNE2 PEA15 ADNP PPP2R5E PDZD4 CD79B ZNF91 SCYL3 FBXL20 NHS ACACA STAMBPL1 ST7 PTPN2 PCM1 GRB7 PHTF1 SLC25A43 PPP2R2B CA9 GRWD1 SRGAP1 PMS2 MSH6 BUB1B DLX1 EPHX1 MCM3AP TRIM37 FOXA1 NANOS3 SLC7A1 COPS5 MXRA7 CCNB2 SBSN ZMAT3 LMF2 REEP5 PITX1 TMX4 KLF9 ANXA9 TUBB2A PRRG1 RASSF7 HEATR5B SMARCA2 SELENOK NFKBIZ KRT16 NT5E KCNK1 CREB3L2 FYN ZNF248 SYTL2 CITED4 CDT1 KNL1 QRICH1 SCNN1D TBL1XR1 UIMC1 MANSC1 CLINT1 RNF145 SMC4 IGF1R ZW10 TUBB2B KIF1B RASEF LRCH4 CRIM1 FAM3C CAPRIN1 CGN CCDC50 GOLGA7 TIGD7 NRIP1 PRIM1 TGIF2 NHLRC3 ZC3H4 NFKB1 TMBIM4 TRAF7 DNAJC13 SLC7A2 ZNF430 PHF23 TMEM208 SPOCD1 YPEL2 RAD17 SH2D4A GPC1 DDX51 SDHAF2 VMA12 RNF187 LAPTM5 SPAST HEXIM2 PPP3CC SEC24B HMBS CDKAL1 PDZD8 KRAS EML1 SP4 GAL FNDC3A MAP1LC3B FMNL2 HBA2 ING1 ARRDC4 CREBBP PLK4 GABPB2 GJC2 PHF21A SPAG9 BEX2 MAP2K5 UBR5 PPA2 RPS23 RHBDL2 SIPA1 KIAA0408 PTPRK FAM53A ADNP2 EIF1B ESRP2 AGPAT3 MYNN GNG4 PHLPP2 ATPSCKMT CDC7 GRM2 DMC1 ZNF286A PLEKHA2 TRRAP KCTD2 KCNS3 CASP9 PTPRA SECISBP2L B9D2 AASDH SPATS2L MRPL22 ZNF860 CRTC3 FES ZNF419 DCDC2 SLC6A8 RABL2B CDK8 GCDH NAT10 RPP40 TNFRSF12A SIN3A DIDO1 USP7 ABLIM2 CALM1 CD14 PDE9A MAP1S ATM DLGAP4 ZNF280C CENPL LRCH3 VCF1 RAB28 PPP1CC ELF4 SNX29 SEMA4D RBMX SAV1 E2F4 LIMA1 NECAB1 WWTR1 NUMB PRDM10 PPP2R2C NSUN5 ZHX3 TACC2 TTK MED24 SLC41A1 VKORC1L1 SMPD1 SOCS2 DOP1A EIF3E ITSN1 XPO1 IL4R USP13 WARS2 DTNBP1 GLB1L2 ERCC6L DCAF16 DLST CAMK1 KRIT1 GFRA1 MAGEL2 NCOA1 PWP1 DIAPH2 ADCY9 IFT74 SSTR2 RPL7L1 CHAF1A NUP214 EXOSC9 PLCB1 TOPBP1 TOP2B UBL3 BZW2 HAPLN3 ATP11B DSN1 C1QL1 PPFIA1 BMP7 DVL3 ZNF263 RAPGEF2 UPK2 ID1 SHROOM3 ATP7B USP34 GTF2IRD1 PRR3 INTS9 TYW1B OXR1 ALPP HBEGF CCNB1 TTLL5 CNOT7 CTSF NSF HSPA1B DOCK7 LRRC49 OPA1 NIF3L1 FAM43A THAP4 DTNA ULBP2 F2RL1 CD47 RUNX1 SOX4 OXSR1 COL4A5 GFOD1 ARHGAP12 KCNMA1 BRF1 ZNF626 PMP22 FOXJ3 TSPYL2 S1PR5 LRRC1 ALB COMMD3 NXF1 PSMA7 KRT18 ADAM10 FSTL3 AP3B1 UBE2D2 CSE1L ZNF668 LIN52 NCAPG IGFBP3 RHOT1 COP1 RHPN2 PICALM SNUPN SSU72 MRPL52 PPP4R3B SORCS2 SNX15 KIF23 ABCF1 PJA2 TRIM2 PSMD9 ADPGK P2RY2 PBX3 ARID5B DNAJB1 PGR MED11 JUNB OVOL2 CDS1 SLC37A3 GEMIN8 DIO2 ARHGAP10 MAFF MARCKS DUSP8 ALDH16A1 POFUT1 ALKBH4 TTC23 RBCK1 ING3 SP110 CYP1B1 RRP15 ZBTB4 JMJD4 JARID2 DTX3L MTFR1 DISP1 LINGO1 SPOCK1 ABRAXAS1 CHKA STK3 N4BP2 MKLN1 DNAJC3 THG1L ZNF490 MAP7 VRK1 RARA ZNF318 TLN2 SLC25A19 FGFR1OP2 TFAP2C SPRY2 VPS72 MTREX BAMBI KATNA1 USP49 ZNF618 LMF1 UCK2 ZFAND5 TNFSF14 STK24 CLN5 GINS3 VIRMA HERC1 UPF2 OSR2 BBS1 ARMCX5 SENP7 CENPB TTC17 PSMC3IP RPL28 CTSB TGFBR3 PLCG1 XBP1 CCNA2 ZDHHC24 MMACHC CWF19L2 NSMCE2 RND1 GIT2 RBM27 PLEKHF1 ZMYM1 FHIP2B TYW2 ZNF223 SLC5A8 MTA3 GPR3 PIAS2 FOXO1 IDI2 SURF2 BMPR2 RFC4 ARFGEF1 OIP5 HPCAL1 ARSB RIOK1 PTPN1 COQ10A LYPD6 HFE ARIH1 MAN1C1 ARMC7 H4C3 B3GAT3 CLDN1 TRMT11 ZSWIM6 MAN2B1 CCNT2 GP1BA KRT17 NUFIP1 ATF2 AKAP10 CHM UVRAG CNOT2 JSRP1 CXCL12 NR4A2 SAT1 SRGAP2 PHACTR4 KLHL2 PINK1 HNRNPD TFB1M APP RHPN1 COL7A1 GLIPR2 SPOP USP3 NAPB ELOVL5 LYPD1 NKX3-1 KLK3 TTC38 ENY2 HCST UBE3A RSRC1 WWP2 FARS2 ACBD7 ZNF792 AHR H2AC17 MCOLN1 RFC1 PRICKLE1 POLE2 SULT1A3 BECN1 GUCY1A1 SRP19 ZNF483 WDR5B MTHFS HLA-G RWDD2B PLPP3 RAP1B PUM1 GTF3C2 PPID FAM20C ZNF518A RB1CC1 ZBED5 PPAT SATB2 FUT8 DGAT1 CCT2 GABPB1 TRIP6 MAOA BCL2L1 DTWD1 COQ6 CDK6 AKR1C4 ANAPC1 ST3GAL3 TBP ZNF211 P4HA1 HEATR6 UPRT BARD1 MRPL1 ARC RIPK2 ZCCHC7 OTUD5 LSM14A FASN A4GALT TSEN2 FAM174A MGA PARN CMIP ASCC3 NET1 MAPK8IP3 ZNF563 IREB2 ELOVL6 P3H3 REV1 SINHCAF VPS37C RAB6B MED7 KCTD3 DHX36 VEZF1 GNAI1 SMARCAD1 DKK1 WNK1 BUB1 SPN XTBD1 TPD52L1 LRRC42 TRIM44 PDS5B BAZ2B CNOT1 GTF2F2 LARP4B GOLGA4 RAD51AP1 MRPL46 CABLES1 TBCCD1 ARRB1 STIL BMPR1A ASCC1 PPP4R4 ANO6 ZNF337 KITLG CD44 CSNK1A1 ETV6 BASP1 SNX27 AGMAT SAP130 DDX18 ELF1 CEP135 RNASEH1 MLH1 OSBPL9 UFD1 PLAUR STAM ARID1A ANKRD26 TOE1 TNRC6B THAP10 HSPA8 NME7 EGFL7 CD2AP PUM3 GEMIN6 DCP1A TNS3 ESCO1 FRYL RPL37 TRIM24 NTNG1 TMEM53 RAI1 ANKRD11 UBE2J2 STX17 ADORA1 KATNAL1 GPHN ZCCHC3 TENT2 CPEB2 USP42 ZNF652 ACYP1 CCS GLS PSMD6 SCML2 RALGAPA1 HACL1 IRX4 METTL14 ANAPC13 MELK AP3B2 FNIP1 GGA2 CUL1 MED6 ZNF609 GYG2 ZNF174 FABP5 TBC1D22B MED13L TEX2 FOXO3 SNTB2 ATF6 AFAP1 KIF5B NIN TESK2 SUZ12 EIF3C UCHL5 NFIL3 TIGD5 FBXO11 HECW2 PKIA PTBP1 RAB20 LAT CRY2 TRIP10 ASL MACROD1 LTO1 MOCS3 ENPP4 IQGAP2 TCF20 SETD2 GPN2 SYTL4 EID2B YEATS4 IQCN DDX47 CNOT8 PSMD13 NLK VPS33B ZNF189 PYM1 TBPL1 USP9X EPS15 ZNF2 CREB1 ELP3 PPM1K PPIF RRAGB P2RY11 KHNYN DYRK1A VPS4B TSPYL4 CCDC6 PLEKHB2 MLLT10 BCL11B PITPNM1 HMMR PRRT3 INPP4B UBAP2 USP1 ARHGEF7 IRF2BP2 KLHL9 NOL11 PJA1 FAH RHBDD3 BTBD7 TRIP11 ZNF84 SLC20A2 HECTD1 CRCP EPHA4 RRP8 SNRPD3 ZMYND8 FBXO38 ZNF341 RB1 IGF2BP2 AHI1 ZNF407 LACTB BMP1 LCMT1 SORD ZZZ3 TRIB3 ST3GAL2 HSD17B7 GFUS SOX2 LRRFIP1 NRGN TMEM70 CLN6 PUM2 HINFP WEE1 LDHA YTHDF3 CTPS2 TBL1X METTL1 TNFRSF10A HDAC4 MKI67 ATXN2 EPS15L1 CUTC DLGAP5 FBXL6 PSMG4 STRADA DET1 LIN54 INO80 MRPS31 ABCA2 AQR PPFIBP2 MBD4 DENND5A TSPYL5 MAP3K1 RALA MARK2 DMWD RUNX2 RHBDD1 GRIPAP1 MCPH1 ZC3HC1 ARHGAP21 STXBP3 KRT80 LASP1 JMJD1C IRF9 POLR1D PEX14 TUSC3 B4GALT5 XIAP ZNF394 CENPF LZIC CLPX C2CD2 KIAA0319L BTG2 BIRC6 VPS54 SOCS5 ABT1 DDX3X MIB2 CSRNP2 FXR1 SLF1 IBTK NOC2L TMEM51 IPO8 XRCC2 ATP5MK PFKFB4 MB AGFG1 NCAPD2 GNA13 MBP KCTD13 ASAP1 FIP1L1 ATXN7L1 DACH1 APOE OSBP2 ASCL1 TDP1 PCNX1 ZC3H12A TEAD4 KIAA0586 RASL11A RAB5A JAZF1 KCTD20 CTDSPL2 MAP3K4 NANOS1 JMY PCBP1 TCHH NUP62 RNF38 SGK1 DDX10 DYNC1I2 HLA-DMA FLNB TMEM222 RETREG1 GADD45G RNPC3 NOTCH2 MINDY1 CGNL1 GSK3B ZNRF3 MGST1 SYNJ2 ESPN TMEM132A SLC35D2 COMMD2 TLE4 UNC50 SLC16A10 SMARCAL1 PIK3CB WASHC5 FAM167A ACER3 KHDRBS3 NFIB KIAA1671 BMAL1 STAG2 ADSL CANX EEF1E1 QTRT1 TENT5C PGRMC2 SHANK3 DDI2 ZNF526 CUL2 JUND TIPE1 STAU1 PKP2 TCF12 CHD3 LHX4 EYA2 PTPN13 UBAP2L LMTK3 SEMA7A HEG1 SDAD1 WDR75 CSNK1G3 GNAQ LIMCH1 MACROH2A2 MYPN PLIN5 TMEM131L CTCF REXO4 MTX2 CHDH SGSH PKP4 CCL5 TJP3 BRD7 ZC3H3 FOSB ANKRD28 MAP3K5 RAB23 XAB2 CEP63 IMP3 CD58 MAGEE1 LEO1 TNFRSF19 NFKBIB HDDC3 SMAP1 ARL4A PHLDB2 ZMIZ1 ENOX2 CDYL ANKRD46 RPUSD4 ATG7 BIRC3 GPSM2 ARID3A PHF3 LSM2 HS6ST2 NTN4 ITGB2 WDR7 ANOS1 ANKRD12 HNRNPL DTX2 BLTP3A NUB1 EXOSC3 NNT TLK2 CCT5 RAB11FIP3 RDH5 PITPNA SMAGP SULT2B1 PLXND1 MAFB DDIT4 CNPY4 UTP18 DUSP11 AUTS2 ANKRD44 GAPVD1 COL23A1 CASP6 BCOR LILRB1 HERC4

Column: 12906_2021_3340_MOESM6_ESM.xlsx-Centrality_Analysis-Unnamed_33
Genes (1262): AKR1B1 RIOK3 GINS2 CAB39 ZNF813 BRWD1 UBXN4 CDC50A SWAP70 THOC2 S100A9 SHROOM1 PCMTD2 PTPN4 HBA2 ABCC2 PRIMPOL NPHP3 RNFT1 ZNF770 RNF146 MAN1A2 GGPS1 ZFAND1 AKR1C3 GABBR2 TMEM255B ATG4A NAMPT KBTBD8 ZNF217 ZNF133 ZNF92 FKBP14 ARL15 MBOAT1 PARP11 GJB3 MINPP1 TGM2 CEP57 GRAMD2B CCSER2 TMEM167B CCDC102A ANKMY2 GMCL1 VAT1L MCM10 NABP1 ZFYVE16 PKMYT1 SEL1L3 RIBC2 ZNF277 CAST ZNF600 LPIN1 FYN ZBTB21 DOK1 LSMEM1 MACIR CRYZL1 NR3C1 RGPD3 H1-3 KLRG2 CXCR4 RABGAP1L ICA1L FBXL4 ADPRH EVA1C SDCBP MINDY3 SALL4 PPP1R12A ATOSA TMX3 TUBA1B KRT4 TEDC2 PLD1 ARHGAP12 ZNF417 INTS12 ANKRD10 BBOF1 MBNL2 UGT1A9 MKRN3 ELMOD2 NXPE3 RNF103 NTRK2 ZNF845 CEP70 MEIS2 GAN IL4R WDR89 CUL2 CNOT6L PLK1 BIRC5 RAD51 GDPD1 RIMS4 ZNF234 TMEM41B DUSP6 UGT1A1 TTLL7 NAE1 DIAPH2 BBX PFKFB2 FOXN2 NRG3 STK17B ACVR2A LACC1 RIN2 ARHGAP5 SIRT1 TBC1D15 NHLH1 PHLDB2 ZNF227 RASA2 FASTKD1 IFITM1 TK1 TMEM123 BROX DCLRE1A GPX8 PRKAR1B FAAP24 ASF1A LAT TACC3 PIGA TRAPPC13 ZNF805 GPRASP3 GALM EIF5 CLDN12 UGT1A10 ZNF564 CAPN8 LIN7C PTPN12 ALCAM FBXO3 AGMAT MLLT3 DTWD1 AKR1C1 KRT32 BHLHE41 ZBTB41 AGTPBP1 HBP1 CLEC2D PLS1 ADAM9 LTN1 ITCH UBA6 CUL5 LYRM1 NUP58 CARF RND3 DUSP9 KIF2C TUBE1 DDIT3 MTMR8 EPAS1 PDS5B SCYL2 PHF6 LCOR DENND4A BMAL2 SMOX GNG12 CDCA5 FBXO2 AGR2 SUCO RAB27B OTULINL RAB29 ZFYVE9 KLHL24 GPNMB ZBTB10 LYZ SLC4A7 CILP ARB2A VPS50 NR2C1 RGS17 RANBP6 ANKRD12 TMEM167A IQGAP3 TP73 ZC3H7A RUFY2 CD19 FGD1 CENATAC RAD52 MRPL42 PNPLA7 ZNF136 CFAP97 CDCA4 TYMS ARX TIGD2 ZNF184 TSPO TRIM25 GSDMB SCYL3 C9orf72 WWP1 PEX1 CCDC14 CHUK PICALM HEATR5A TENT2 IGSF10 ZMYND8 TMTC3 ATP8A1 FAM13B TTC23L ZNF558 MYBL2 PIK3CA AKR1B10 FRMD3 FEZ2 MPP7 WNT10B OSTM1 LAMA3 ZFP90 KRT5 SRFBP1 BBS10 DRAM1 ZNF91 TCEAL8 EMC2 ACADSB PLP2 NOS3 CDK6 KRT76 TRIM36 IL2RB DMXL2 SLC16A4 TRAPPC11 GPR137C MAP1B PRKAA1 RNF6 FCHO2 ARK2N ZNF484 ARL14EP CMTR2 NIPBL NKAPD1 SCML1 DNAJC28 EFHC1 ANKRD36 ATF2 ODR4 ZFAND5 OSBPL1A CHML CAMK1 CTTNBP2NL MAP3K13 ERC2 CATSPERG DMTF1 CREBZF RRM2B WDFY2 PTCD2 DCTN6 CCDC146 NCF1 SOCS6 MAF GLCE C1GALT1 HINT3 COG5 IKBKE H2AX SLC38A2 DPP8 SMIM8 LINGO1 SEMA6A RAB8B SNRNP48 GINM1 HMBOX1 MIA3 PKDCC USP28 ZHX1 USPL1 IFTAP MAN1A1 PEX13 PLXNA4 AKR1C2 RGPD6 ITGAV SCIN HEYL SLC22A4 XRN1 SOAT1 COL7A1 NSUN6 WDFY1 TBC1D23 MMAA TC2N ATXN3 KRT73 ZNF765 LGALSL ERBB4 SOX2 TCP11L2 TASOR LCA5L RET ABHD18 FGD6 KRT71 ZNF350 MTMR2 CCDC183 DNAJC10 DZIP3 PAXBP1 ADAM22 SERINC1 SLC6A12 NEK1 UBXN2A LARP4 CD46 LRP6 CLOCK NPR2 ALS2 MTX3 P2RX5 EPB41L5 OSBPL9 CLK1 ZNF449 ZNF260 DNASE1L2 WASHC4 GPX2 ARHGAP36 LIMA1 MKI67 HYCC1 GRK5 CDCA8 GPN3 SLF2 MAPRE2 TAF1B MAP3K15 CDKL2 RPAP3 NPAT ARHGEF3 ZMYM2 PRKD3 BLOC1S6 ANO6 ZSCAN21 TSPAN6 PITX1 ZNF365 COPB1 KRT6A ACSL1 TXNDC16 KRT78 MTIF3 LYRM7 MED31 ANKRD24 CCDC186 YPEL5 CUTC FERMT1 USP25 PCDHB7 TFF1 TP53INP1 RGPD5 ZNF461 MARF1 FAM114A2 COL2A1 BDH2 GULP1 TRIP11 FAM91A1 VPS26A FAM107B TMEM106B CENPV KDM6A PLEKHA1 SULT2B1 MIB1 FAM171B PHF20L1 GRPEL2 ZDHHC17 ZNF264 FBXL20 PDE5A CCNL1 SMC6 DENND4C LPCAT2 BTN3A1 CSNK1G3 SIRPA LINS1 ASF1B REV1 SEPSECS GTF2H1 ERCC5 MAPK6 DCLRE1C YES1 CCNG1 AP4E1 PIAS2 ZNF354A MSMO1 C19orf44 ZNF850 MTUS1 TSNAX PRPF39 SH3BGRL2 CDC20 ADD3 ZBED8L EPG5 TRAPPC8 GABARAPL1 ZNF562 COL11A2 RBPJ P4HA1 SLC17A5 TNFRSF11B RAP2A TRIM31 EIF4A2 ARHGEF12 CXCL14 TMPRSS3 ZMYM5 KRT3 BIRC2 SP4 KIF3A MAP4K3 TP63 SLC48A1 HSD17B14 KRT1 MALT1 UGT1A7 UCHL1 APOBEC3B MITF RESF1 PTAR1 FAM167A ARRDC4 LRRC46 H3C12 RSBN1L IDH1 INTS7 YIPF6 ZFC3H1 SLMAP XK TMPRSS4 MGAT5B DTYMK LMBRD1 TNS4 PTK2 TCF7 STRN3 TUBA3D SERPINA3 MFN1 SNX13 DACT3 NKIRAS1 ZKSCAN3 RIMOC1 KRT77 CTAGE8 PIMREG ZMAT3 FERRY3 SLC35A5 INTS6L CCPG1 MCM7 PHF20 GNE CASD1 L3MBTL1 RFK COPS2 GAS2L3 SMARCAD1 CDCA7 RNF4 EPS15 IKBIP PPP2R3A TAOK3 PCDHB11 SETDB2 HCFC2 RUFY3 ARL13B TRIM23 CCDC88A EGF BTN3A2 SYDE1 TCEA1 STX17 SNAPC3 CWF19L2 PRKAB2 NEBL UEVLD ARHGDIG HERC4 ZNF610 ACAP2 FMNL1 SEMA3B YAF2 ASPNAT NPAS1 GNPDA2 ZNF44 CGRRF1 DENND10 LRP2 MUC5B KYAT1 RAB30 CHST11 HSD17B11 IFRD1 NFIL3 SH3YL1 RAB3IP HNRNPU AHI1 INTS6 SEC14L1 CTBS TRAF5 LCA5 C1D PIK3C3 C2CD5 RO60 DMTN ENTPD1 TMEM126A FAM76B SNX10 HASPIN IL6R NRROS MBLAC2 FBXO30 RDX COL5A2 SHOC2 ZNF22 RBP1 FOXO4 DPY19L4 HACL1 RBM48 ARFIP1 ERBIN ZNF518A ZNF28 KIAA0232 CLIP4 CYP2S1 NFAT5 WDR19 TMEM263 UGDH PREPL RRAGC E2F1 AOC2 SLC39A10 DOCK2 SPRY1 PTPDC1 USO1 E2F8 ESPL1 NAPB SERPINH1 ZNF624 BLOC1S5 VAMP4 KCNK3 TEC METTL18 ATP1B1 DIS3 MCM5 METTL14 KLHL8 ATP6V1C1 SNX16 RAD54L CASP8AP2 ZNF572 ESCO1 TMOD2 SMIM14 TAX1BP1 ZNF12 STAM2 GRB14 SLC5A8 USP37 HOMER1 MOB1B PHTF2 NIM1K LYST RAB5A DGKE HECA ZNF266 HAUS3 EFR3A ZNF550 KIF27 IL9R FGFR1OP2 RGPD2 H2AJ TICRR CDC25A CCDC171 SKIC3 YIPF4 KCTD7 GSKIP PCYOX1 ACSL4 KRT79 ZNF165 ZBTB14 ORC4 ALDH1A3 ZNF483 RNASEH2A RAD17 TEDC1 RALGAPA1 FMNL2 ARHGAP24 GADD45A ZNF329 TTC21B ZNF248 KTN1 CDKN2AIP FOXN3 ZNF235 TENT4B DNAJB9 ZNF808 ZBTB43 ETV4 CCNG2 MCM2 TRAPPC6B CHD9 FEZ1 LIG4 USP49 KLF12 KRT2 TMEM65 ZNF304 ZNF618 PLEKHA5 GLRX ME1 ARHGAP29 VTN ZWINT USP12 CEP95 ELAVL1 TPPP CMTM6 DUSP10 KCNQ2 ZNF189 RASL10B ZDHHC13 PAPOLG LMBRD2 KLF8 ATF5 TRAK2 TRPV4 VPS13C OGT VAMP7 POC1B ZKSCAN4 TMEM67 GABBR1 USP53 DNHD1 IL6ST SENP7 ACTR6 ZNF793 PLEKHF1 DDX43 CDC45 FERMT2 IGF2BP1 ZNF507 NEK7 LRRC58 FKBP6 DOK7 CENPM KRT6C CEP170 STAC3 ENPP5 FBXO8 SESN3 PUS7L CMBL PCMTD1 SLC38A6 SYNJ1 RAB36 PTGR1 SAMD12 FAM8A1 ZNF528 DSE B3GNT2 CYP46A1 SKAP2 VPS4B POC1A LARP7 SUPT3H ZNF468 MIOS AKAP11 CNEP1R1 H2BC11 PCLAF DDIT4 GPATCH11 DNAJB14 ZNF614 DOCK4 AURKB FNIP1 EXTL2 SPC24 CRBN SERAC1 ZMAT1 STAU2 SOWAHC POT1 ZNF639 BRWD3 ICE1 PCDH9 LRRN2 ANK1 TRDMT1 CSGALNACT2 ATP2C1 UHRF1 HYCC2 JRKL EPHA8 RELL1 TMEM144 ATG2B ZNF160 NFIX INTS13 BEST1 TRAIP TRIM74 FAM13A MATK ADAM17 SHPRH PMAIP1 MFSD11 RICTOR GTSE1 SMOC2 AGO4 CEP97 RBL2 CDC37L1 PPP1R21 OMA1 PIBF1 FNTA GRIK3 GOLGA5 UBE2C KLK6 DGKH CEP83 EDRF1 FZD9 BACH1 NCAPH CHM ANKRA2 CSPP1 CCNT1 FNBP1L CCDC112 RNF152 BLTP1 ERV3-1 TSHZ2 SCOC MYNN TUBA4B ATG14 ZNF292 AFTPH KLHL5 ACKR2 NXPH3 OSBPL8 S100A8 IKZF5 L3MBTL3 EYA2 ZBED8 ALS2CL BTAF1 RFX3 ARNT2 HPS5 LOXL2 GATA4 TXNRD1 YPEL2 RHOQ EDIL3 GRIK4 SHTN1 ZCCHC24 APP TACC1 PGM2L1 CNTFR H1-4 TES MIER3 ADRA2A PDZK1 SNAPC1 EPM2AIP1 CDT1 AMZ1 UGGT2 IFT80 ARID4A TEX9 NR1D2 ZSCAN26 LIFR DOP1A RBM20 CD2AP CYP4V2 ARHGAP18 CPEB2 PPM1K PRMT9 KRAS STRN ZNF354B GNA13 UBE2W SPART SCAF11 TMT1B GLS FOXI1 SCHIP1 TNFSF13 GCA NXT2 PJA2 ATM TRIM37 MTAP PHF19 ARL8B GNS ZG16B RNF32 NHLRC2 MAP2 PIK3C2A RRM2 MBIP ZNF420 GANC BRINP1 SLC9A5 TSGA10 MTMR6 SUV39H1 FAM177A1 DCUN1D4 GSTM2 TAF1D NUFIP2 ABCC5 SNRK PSCA CYP1A1 TCEANC ZNF195 MAP9 DCUN1D1 STK17A ZNF616 TMEM37 CATSPER1 LOXL1 CFAP44 KIZ AVIL MXI1 HPS3 OPTN HMOX1 FLRT3 BHLHA15 RIN3 NCR3LG1 ST3GAL2 ANAPC4 POC1B-GALNT4 CPNE5 RRAGD PHKB TBK1 SLC35F5 DLK2 ZNF23 ZNF197 CHD1 CASP3 COL6A3 IBTK SLC30A9 FOXD4L6 ERFE SIAH1 KPNA4 RCBTB1 SLC35A1 BKGD ZNF816 CDCA3 ZNF595 HDAC8 KRT75 RFTN1 BTG1 SLC2A4 SLC30A6 BLZF1 GAL PHF3 VPS13A UST CHSY3 ERGIC2 TRPM7 IFT88 DDX52 TOPORS RUNX3 FBXW10 MPHOSPH9 TSC1 MYSM1 SGK2 SGTB RGPD8 KBTBD3 DTWD2 TTC21A ZNF333 KRT9 KIFC1 TMPRSS2 HSPA13 TTC33 PLEKHG4B BEGAIN MME RINT1 KRABD2 ZNF302 ST6GALNAC5 KIF18B FAM161A KRT85 LARP6 SLC25A36 MANBA ZNF585B PALD1 DIPK1A C7orf25 FBXL5 LIMCH1 KRABD5 VSX1 ADAT2 TTC14 ZNF436 TP53 GALNT3 PAEP ELL2 WDCP PHF7 TWF1 KAT2B ZNF224 SACK1B MMP9 MIGA1 CDC40 TRIM13 WDR7 RP2 NME7 ATP8B2 PSG9 EID3 PPP2R3C G2E3 PPIL4 ZNF431 CLGN FER TMCC3 CLEC7A UBLCP1 TUBA3E EPHB2 SBNO1 ANKRD36B PRRG1 SPC25 TAB3 MAP3K2 TBCK E2F2 ZNF525 PALB2 KRT74 HNRNPL APBA2 SPAG9 MPDZ CDC25C ZFP62 FST LIG1 RHOT1 RSPRY1 RIGI SAT1 SOS2 KRIT1 CCDC93 SECISBP2L STX2 LNPK ZNF529 POLI TRIM59 EDEM3 NEK8 KDM3A ENPP4 TMOD1 CAB39L HERC3 HLTF TM2D2 CRIPT GALNT4 C5AR2 TTBK1 EXOC1 DNAJC3 PSD3 IFITM3 CUL4B GOLM2 MINDY4 TBL1XR1 ZNF343 IL6 ARRDC3 CDK17 NUCB2 ZNF774 TXNIP WSB1 GCC2 HEATR5B FBXW7 ZNF283 FIG4 RB1CC1 SYNJ2BP DMC1 KATNBL1 CPEB4 MORC3 ZDHHC23 RMP64 SCPEP1 IQCB1 POLK ZNF773 DYNC2LI1 PPP1R9A NBEA ZNF555 SLC35A3 DCUN1D2 TTC3 ANKS1B ATG9B PDE7B USP8 CCDC90B S100A7 UBR1 RECQL4 ZNF607 KLHL20 INTS8 WDR35 EFNA2 SLC44A1 KIF5C CAPRIN2 TNKS2 NEURL1 GPR180 ZNF84 HACE1 ATP11B STING1 BMI1 WNT3A H4C5 HS2ST1 DHX40 APOE PNPLA8 SLC7A11 TTBK2 ASNS DRAM2 HSDL1 CASP14 RGPD1 NCKAP1 ATP6V1A KRT6B LIAS GABRD HSPBAP1 MIA2 HOXA10
